Paper: PMC11865575
Gene lists read by software from the paper's tables and supplementary files (Rummagene). Names were converted to human gene symbols, whatever the organism studied; row order is not kept.

Column: 41598_2025_Article_91603.nxml-Table_1-Gene
Genes (5): CYP2J2 CYP4A11 CYP2E1 CYP4F3 GAPDH
